Paper: PMC11612249
Gene lists read by software from the paper's tables and supplementary files (Rummagene). Names were converted to human gene symbols, whatever the organism studied; row order is not kept.

Column: jvms-86-1265-s001.pdf-0-Unnamed_1
Genes (17): SMTN, ABHD2, FOSL2, B9D2, STAP2, BRIP1, F12, CUL7, PTPRG, KIFC2, TEAD1, HOXD3, IL6R, GNAS, ZBTB7A, ZNF570, MBLAC2

Column: jvms-86-1265-s001.pdf-1-LIX1
Genes (18): DNAJC22, PNPLA6, PSMG3, SESN2, JAGN1, GJC1, RPP25L, ZDHHC14, KMT2A, SMIM7, SPATA6L, SPRY2, MYLIP, PREX1, KLF10, DSP, DAZAP2, MEF2D

Column: jvms-86-1265-s001.pdf-2-Unnamed_0
Genes (14): SLC6A9, TRNP1, TIPARP, ADO, TPRN, GLB1L, PLAUR, JSRP1, ZNF217, RAB3A, SFT2D3, PARP14, LRRC8C, LRRC41

Column: jvms-86-1265-s001.pdf-3-VDR
Genes (20): DLC1, LIPG, PELI2, CLDN2, EDN1, SATB2, SLC43A2, ISG15, PLEKHM3, DNAJC30, IPMK, SH2D3C, EGR3, TMEM220, MFNG, MIDEAS, FAM47E, MRPL50, LYNX1, ZNF462

Column: jvms-86-1265-s001.pdf-4-TAOK1
Genes (18): MSTO1, PLAC8, SPATS2L, GLIS3, CDON, SMAD7, L2HGDH, TAPBP, ETFBKMT, PPP1R15A, TMEM45B, SMG8, PPP1R12B, MED11, BBS9, OXLD1, ARMC12, SLC37A4

Column: jvms-86-1265-s001.pdf-5-TMEM52
Genes (17): CELA2A, CCDC40, ORC6, TMEM230, RAB9A, PTMA, POFUT4, HOXA10, AKAP13, GRIP1, FAM185A, FBLN5, KLK4, GTF2F1, SPATA33, TMEM198, FIGN

Column: jvms-86-1265-s001.pdf-6-Unnamed_0
Genes (14): LIPT2, IRF2BP1, LTBP1, FZD3, NOL8, TM4SF1, CSNK1G1, MAGEB3, ARHGEF10, SLC23A1, CFB, CEBPD, DGKH, KIF21B

Column: jvms-86-1265-s001.pdf-7-RTN4RL1
Genes (14): HAUS6, SULT2B1, ITGA5, CADPS, BLTP3A, FOXA2, AQP11, SMAD3, DOC2A, SYNJ2BP, SNX2, SLC7A8, INO80, GLRX

Column: jvms-86-1265-s001.pdf-8-OBSCN
Genes (18): COQ10B, FAF2, LDLR, CSF2, DGKD, USP42, SMIM30, CCDC127, KIAA2013, MAPK12, PNRC2, CCN2, ZBTB10, JAK3, TXLNG, GSPT2, SPNS2, SIK1

Column: jvms-86-1265-s001.pdf-9-Unnamed_0
Genes (20): PRKCG, TMEM207, GLOD5, ZNF346, DSPP, LCN15, DNAJB1, GARIN5A, DSN1, ZSCAN20, TMT1A, ARL14EP, AFMID, SPRYD4, SNAPIN, CTPS1, DDX60, SAA2, PYURF, ECHDC2

Column: jvms-86-1265-s001.pdf-10-LPAR1
Genes (22): ABTB2, SP6, A3GALT2, HIPK2, POLI, SULF2, SRSF5, H2AJ, CD274, ZNF260, ETS2, KCP, VMA22, UMAD1, GLCE, DDR2, RRS1, AMDHD1, DIRAS3, SPRED2, COA7, ITK

Column: jvms-86-1265-s001.pdf-11-SFXN3
Genes (15): PCBP1, ACSM3, ACVR1, IP6K2, KLHL11, VWA7, SLC2A5, PCBP4, MXD1, FAM120B, TESK2, MASTL, CXADR, HPSE, SPATA2L

Column: jvms-86-1265-s001.pdf-12-CMTR2
Genes (18): MGAT5, VGF, BCL3, CREBRF, TTLL4, ESPL1, TMCC2, RSRP1, HYCC2, SOS2, PIGR, TMEM74B, MALL, HS6ST1, TNFAIP6, UHRF1, LAMP3, ZBTB9

Column: jvms-86-1265-s001.pdf-13-G6PC3
Genes (14): TMEM179, MRPL54, METTL18, IRF8, C2CD2L, WDR5B, MAN2C1, AAMDC, DDC, SLC26A1, BBC3, DIXDC1, SDHAF3, IGFBP7

Column: jvms-86-1265-s001.pdf-14---
Genes (16): RASGRP1, DNA2, MRPL32, NFKB1, NACC2, SIK3, TEAD4, PLPP3, NUAK1, ZNF428, B2M, ZBTB47, ADAM33, NRTN, CD70, RHEBL1

Column: jvms-86-1265-s001.pdf-15-SAMD15
Genes (18): TEF, TMF1, IL10RA, MYF5, SAMD11, SYCE2, SH3BGRL2, RNF152, EHD1, PGK1, RANBP6, CDCP1, FOXO1, GSAP, NME4, IFI44, MYL4, SERPINB7

Column: jvms-86-1265-s001.pdf-16-UGT8
Genes (14): SGK2, RNF182, PRKAR1B, ADGRF1, CEP83, SERINC2, DHRS7, ZNF579, CRTC2, BATF2, MAP3K14, MGA, RAD51D, UBA7

Column: jvms-86-1265-s001.pdf-17-Unnamed_0
Genes (11): PRR15, PNPLA3, FRS2, CCDC93, FDFT1, ATP23, PIP5K1B, ANAPC5, COL18A1, GEM, ETV1

Column: jvms-86-1265-s001.pdf-18-CDK17
Genes (15): MAPK7, DHRS9, PHTF2, CFD, DAAM1, RHPN2, FGR, LARP6, FITM2, ZRSR2, ING3, FIZ1, PHIP, ZC3H7A, PPP2R2B

Column: jvms-86-1265-s001.pdf-19-CFAP95
Genes (20): DUSP8, TULP2, ALMS1, RNLS, MKS1, ARMCX5, ABCG2, EVA1A, MAST4, EGLN3, ZUP1, ZNF592, GPRC5A, TRIM46, ZNF653, SH3PXD2A, HOXB3, KCNIP1, DIO1, ENPP3

Column: jvms-86-1265-s001.pdf-20-Unnamed_0
Genes (22): COL17A1, HEY2, CCL4, ERMARD, PALLD, JUN, MSMO1, CLDN3, RUSC1, ZNF408, CUL7, ACSL1, PRDM5, MRPL34, INTS6, SELENOP, BMAL1, LPP, SNX32, TAF4B, PEX11A, UVRAG

Column: jvms-86-1265-s001.pdf-21-HYLS1
Genes (14): MEOX1, ISLR, BCAS1, HIGD2A, PIK3IP1, RNF183, KLF16, AP1M2, SUSD2, CEP170, NOCT, ANG, TBC1D31, NFATC2

Column: jvms-86-1265-s001.pdf-22-Unnamed_0
Genes (17): ZWINT, SMTNL2, VCAM1, TRMT10C, JARID2, THNSL1, GMIP, MAP2, ALDH1B1, CITED1, ADGRE5, BCORL1, E2F3, MCEMP1, GADD45B, BHLHE40, CSRNP1

Column: jvms-86-1265-s001.pdf-23-GTSE1
Genes (19): CORO2A, SNX15, TBC1D22B, TNFSF15, SLF2, NAV3, IKZF4, SMG9, TAF7, SH3BGR, HIKESHI, CHRDL1, GOLGA7B, ZBED11, KCNJ5, NDUFS4, ODAD1, CPS1, CCN1

Column: jvms-86-1265-s001.pdf-24-TMEM252
Genes (19): YJU2, PDGFRL, SEPTIN11, TNNI2, IL22RA1, CKS2, ABHD13, SPINK4, CUL7, RBM27, ZNF518A, SC5D, TSC22D2, DTX3, MATK, DMXL1, CRYZ, TOPORS, OXTR

Column: jvms-86-1265-s001.pdf-25-AHNAK
Genes (16): ACOX2, NUDT17, IFITM1, RAP2B, ZNF566, PFKFB3, SALL2, HIVEP2, SRP9, LY6K, HSPA5, PLEKHG4, TAF1A, GADD45A, PXDC1, NFKBIE

Column: jvms-86-1265-s001.pdf-26-Unnamed_0
Genes (15): CEP104, GPRC5C, BACH2, MIDN, SRCAP, AGT, GBP2, MYBPH, TUFT1, ZNRD2, HEG1, AMIGO2, PAPLN, ZNF197, EVA1C

Column: jvms-86-1265-s001.pdf-27-Unnamed_0
Genes (19): AKAP12, RNF113A, NOD1, NAV1, ACVR2B, EMX2, STC1, ZFAND2A, SMUG1, TNFRSF21, TNRC6B, KCNK5, MRPL36, AFF4, COL3A1, HERPUD1, DYRK1A, RMI1, GPR20

Column: jvms-86-1265-s001.pdf-28-Unnamed_0
Genes (19): FXYD3, ZNF24, STON2, TESK1, OSGIN1, SCGN, KLHDC7A, PARP9, SPEF2, CDCA7, SYNE1, POP7, IFIT5, RC3H1, CLSPN, PPP1R3G, CAPN6, RORA, BMP2K

Column: jvms-86-1265-s001.pdf-29-FGF2
Genes (19): DBF4B, VANGL1, KLHL8, TSNAXIP1, SUGCT, HOXB8, RAD54L2, ARHGAP23, TLR4, KLHL29, KLK11, ZNF367, FOLR2, SLC17A1, PLEKHH3, PRDM1, SSH1, KREMEN2, RB1

Column: jvms-86-1265-s001.pdf-30-Unnamed_0
Genes (17): INSR, SLC7A9, RCC1, HOXD4, SCN5A, ARB2A, CHCHD1, TSPAN32, WAS, TAGAP, KLF5, ENTREP1, FOXO4, EME2, EGF, POLE3, RNF7

Column: jvms-86-1265-s001.pdf-31-Unnamed_0
Genes (15): GRAMD1A, PSCA, CCDC81, ADAMTS14, MCM9, IFIT2, ABHD14A, NUCB1, KIZ, GRAMD2A, MISP, SH3BGRL, CASP10, HNMT, HPS3

Column: jvms-86-1265-s001.pdf-32---
Genes (16): COPS3, MPND, NUBP1, SOD3, PLEK2, STK40, SMG5, FAM151B, NEMP1, IL15, JADE2, ROM1, TST, SH3RF1, IL18, MAGEH1

Column: jvms-86-1265-s001.pdf-33-STK10
Genes (18): SUV39H1, CFAP418, FGFRL1, NTN5, MNT, CXCL10, SDR42E1, ATG10, LARP4B, DOLK, TXNRD1, DOCK2, MGST1, CKMT1A, EFCAB12, CA4, PAK3, NALF1

Column: jvms-86-1265-s001.pdf-34-GLRX2
Genes (16): CDA, RELT, DCP2, DUSP28, LENG9, ZKSCAN5, NADK2, TIMM29, PLAU, ASXL3, NHERF4, EPHA2, RUNX1T1, KLHL9, IL1R2, TMEM86A

Column: jvms-86-1265-s001.pdf-35-Unnamed_0
Genes (20): MKNK2, TNXB, PHF21A, JAKMIP1, DDX31, USF3, CLDN9, PDLIM5, MED13, KLF15, TJP2, ZDHHC13, ABCA1, DTX3L, HEXIM1, FBXW7, NIPSNAP1, PDXP, KRT80, CREB3L1

Column: jvms-86-1265-s001.pdf-36-SLC46A2
Genes (19): AREG, SP9, UQCC3, UBA6, GCLC, SECTM1, HVCN1, BRSK2, HOXB2, ST8SIA6, EGLN2, SERPINB9, FBP1, MCF2L2, TTF1, PITPNM2, ACOT6, VSTM5, ADCK1

Column: jvms-86-1265-s001.pdf-37-SMIM8
Genes (16): ALPK1, SHOX2, NR2C2, USP53, CDHR2, KCTD7, MAP3K5, HROB, ALKBH4, AHCTF1, TCIM, NCAPG2, GLCCI1, PINK1, URAD, TMEM177

Column: jvms-86-1265-s001.pdf-38-PDE4A
Genes (16): RABIF, STEAP2, FNIP2, CROT, TMEM125, MEST, PPP1R1A, NEIL2, IFNE, PLEKHG5, AP3S2, ACSM2B, MEIS2, HMOX1, STRN3, CHRNA9

Column: jvms-86-1265-s001.pdf-39---
Genes (19): COL12A1, ALDOB, RHBG, SDC4, VPS37D, PLEKHO1, STK32B, GJB3, TP53RK, HNF1A, CEND1, HDHD3, TGS1, ZNF114, EVA1B, ATXN7, PHF19, FABP7, CA8

Column: jvms-86-1265-s001.pdf-40-AKAP13
Genes (20): RBMS3, DEGS2, FBXO32, STK39, IFFO2, PPP1R1B, SLC19A3, KCTD12, ENC1, WDR53, PCBP3, FAM227B, NFKBID, SLC3A1, CREB5, PFAS, DGKE, ETS1, BICDL1, UNC5B

Column: jvms-86-1265-s001.pdf-41---
Genes (19): HSD3B1, ORM1, HIP1, FMNL2, SLC41A1, TRIM38, MGST2, GC, HBEGF, ACYP1, TMEM140, FLCN, OLFML3, SLF1, LIN54, TMEM117, PIGW, CHD7, GLYCTK

Column: jvms-86-1265-s001.pdf-42-PAMR1
Genes (14): TCEAL1, LENG8, AGBL4, PTPDC1, PTGDS, SIM2, HSPB6, TAF11, GAL3ST1, ICOSLG, PSMC3IP, NR6A1, SOX9, PTHLH

Column: jvms-86-1265-s001.pdf-43---
Genes (19): NAT10, DRC12, BMPR1B, ZBTB49, ZNF862, SARDH, SPR, PAK1, RAPGEF3, STRA6, AGMAT, ORMDL2, DACT2, CEP55, MAPK15, S100A8, ERRFI1, PECR, ATF5

Column: jvms-86-1265-s001.pdf-44---
Genes (18): SMG1, SLC2A11, MAP3K8, RASA1, NFAT5, GJB4, RAB8A, IFI44L, ZNF34, CRYZL1, TFE3, ITGA3, VASN, WSB2, ZFC3H1, IFRD1, KCNQ5, MTF1

Column: jvms-86-1265-s001.pdf-45-CLNS1A
Genes (18): CORO6, SLC16A6, FAM178B, FOXP1, HOPX, ZNF516, EGR2, JDP2, PRAM1, CDT1, PLPP6, PLEKHF1, FOXM1, UBXN7, PIGO, CXCL2, CBL, CLDN7

Column: jvms-86-1265-s001.pdf-46-HKDC1
Genes (18): SAMD4A, ZNF277, IFNAR2, TNFRSF9, CCND2, RND2, SFTA2, ATXN1L, CSDC2, PPL, TRIP13, BCL2L15, SLC20A1, CHD2, CRYAB, DPP4, BCL7B, RGS17

Column: jvms-86-1265-s001.pdf-47---
Genes (21): FSCN2, BPGM, RRBP1, TAF2, CXCL11, WDCP, TBL1XR1, YPEL5, CC2D2A, ARSL, MMP13, UPF3A, RREB1, PDE9A, PDZK1, CITED4, IP6K3, EZH2, SEMA4B, FNBP1, ANXA4

Column: jvms-86-1265-s001.pdf-48-TMEM267
Genes (16): FANCF, PIGK, MID2, RIIAD1, IFTAP, TOX, SOCS7, ATAD5, RPP38, RAB11FIP2, EREG, PPP4R1, ZNF787, KLF4, PLEKHD1, DNAJB9

Column: jvms-86-1265-s001.pdf-49-GBE1
Genes (21): CLDND2, NUAK2, GDF9, CDYL, NHLH1, MAP2K3, SPATA16, RGCC, HS3ST6, HNRNPH2, MPZL3, TP53INP2, LYRM9, CATIP, AGO2, ZNF697, SLC44A4, CEP128, MYB, COL8A1, TNNI1

Column: jvms-86-1265-s001.pdf-50-AP5B1
Genes (16): CHURC1, ROPN1L, STEAP4, FIBIN, SCIN, NFKBIZ, CHEK1, AQP1, TACC1, UBAP2, CRELD2, NAPEPLD, SACK1G, TLR3, DESI2, SUOX

Column: jvms-86-1265-s001.pdf-51-NCOA6
Genes (21): OCA2, COLEC12, BPI, SUGP2, SNX30, ACE2, CHPF, MBD6, C5, TENT4A, KBTBD7, LAMP3, SLC5A2, FOXN3, FREM1, WEE1, PIGC, KIFC3, FKRP, THAP2, PKHD1

Column: jvms-86-1265-s001.pdf-52-HAGHL
Genes (17): CYRIA, POU2F2, LPAR5, C1R, PLTP, KMT5A, ZFP64, DNAJC27, RASL11A, SAC3D1, RNASEH2A, CBR1, ANKLE1, HPN, HSPH1, RTP4, DECR2

Column: jvms-86-1265-s001.pdf-53-NR4A3
Genes (18): UBC, E2F1, NABP1, VEGFA, MRPL43, IFT46, SLC7A2, OTUB2, DSE, STXBP1, DAW1, RALGPS2, OAS2, DYNLT4, LRRC59, DAO, ZNF608, RNF125

Column: jvms-86-1265-s001.pdf-54-ITGB3
Genes (19): IFI6, ZNF830, RARA, MRPS14, KHDC4, IQSEC1, BACH1, ZNF688, CFAP52, PRNP, IL11RA, IL18BP, LAMA3, BMP2, YOD1, SDR16C5, BANP, USP27X, DUSP10

Column: jvms-86-1265-s001.pdf-55-Unnamed_0
Genes (20): FOS, CD83, GIPC2, PGBD2, HMGCS1, UGP2, FLNC, DENND6B, UPB1, ZNF18, SRSF6, NDRG1, OAF, HEXB, TRAPPC9, KTI12, UBE2QL1, SCAND1, DUSP1, MEX3B

Column: jvms-86-1265-s001.pdf-56-PTGDR2
Genes (14): GID4, RASSF1, P4HTM, MFSD2A, S100A12, PRRT2, SYNE1, L3HYPDH, PANK1, TNFSF18, RSPH9, TLR6, RASAL2, AVIL

Column: jvms-86-1265-s001.pdf-57-CRACR2B
Genes (19): FOSL1, MYZAP, IRX5, TMEM225, MIS12, FUOM, HOGA1, SPEN, KLF2, CEP120, FMO3, SIAH1, RCAN1, SLC22A15, GPR161, RASSF4, ZNF76, MAPK8, TGFB2

Column: jvms-86-1265-s001.pdf-58-CHAF1B
Genes (17): PIGS, SLC7A11, FUT1, MTERF2, FANCL, TICRR, NUDT19, TFB2M, AMOTL2, FZD1, PI15, ARHGAP32, CYB561D1, SACK1D, FAS, TRIM41, MESP2

Column: jvms-86-1265-s001.pdf-59-Unnamed_0
Genes (19): TTBK2, CDR2, HSPA4L, HOXB9, BICRAL, DCLK2, GPR160, ATXN1, CRYBG2, MACIR, DCLRE1C, HSD11B1, ZC3H12A, MSANTD4, PUDP, SUDS3, LRCH1, PLEKHO2, SCAI

Column: jvms-86-1265-s001.pdf-60-TM4SF5
Genes (17): ZBTB24, P2RY6, TMCC3, SLC25A27, CLSTN3, SH3KBP1, PCDH15, CCNYL1, TMEM139, GGT1, VAMP5, SMIM1, THBS1, PPP4R4, HOXB5, HSP90AA1, MLLT11

Column: jvms-86-1265-s001.pdf-61---
Genes (21): LAMP3, ELL2, MX1, UQCR10, TACC1, EGR4, MYO15B, CCDC24, OTUD3, UFSP1, TMEM45A, ABL2, FBXO39, HCAR2, GFAP, SMPDL3B, COX4I1, FOXC1, NAB2, S100A9, ROCK2

Column: jvms-86-1265-s001.pdf-62-UPK1B
Genes (17): ZBTB2, RGS14, JAG1, USP18, MAP1LC3B, ZC3H12C, CRTC1, INHBB, BET1, LRRC56, TLE2, GRIP2, RECQL4, ALG2, TNNC1, DRC2, GOLGA3

Column: jvms-86-1265-s001.pdf-63-SULT2A1
Genes (22): SLC6A12, LPIN1, PRKCA, DYNLRB2, MX2, EXO1, GADD45G, UTP23, PRAG1, JMY, GCFC2, ZNF628, UBD, SLC5A1, MET, TNFSF4, IFIT3, SAMD4B, RHBDL1, CCDC71L, ATP13A4, SEMA6D

Column: jvms-86-1265-s001.pdf-64-RIPOR2
Genes (16): BCOR, ETV5, LHFPL2, MAF, ZEB1, ZNF45, SIRAL2, DTD2, SLC25A28, HILPDA, RND1, POLR3E, CPEB3, DEFB1, CNGA1, RASA2

Column: jvms-86-1265-s001.pdf-65-MRM3
Genes (17): KCNJ14, C2CD4B, CDYL2, USP2, CCDC57, TERF2IP, EXTL1, CYTH4, BRK1, TRIM36, RNF217, KLF7, ZNF207, BRCA2, HIRA, HOXA4, SLC25A33

Column: jvms-86-1265-s001.pdf-66-MUC1
Genes (19): GLYATL2, LYAR, CYB5A, RUSC2, VNN2, BCAR3, PROM2, COA4, CTU1, PHC2, LAMP3, B3GNT2, FBXL12, OXSM, DUSP5, PPARGC1A, SDSL, PDP2, TTC38

Column: jvms-86-1265-s001.pdf-67-FBXO30
Genes (16): GEN1, CCDC71, PNKD, CYLD, ASF1A, CIART, ORC1, CBFA2T2, ERAP2, PER2, CFI, CISH, F2R, SLC16A11, UBASH3B, TNFRSF25

Column: jvms-86-1265-s001.pdf-68-KCNJ16
Genes (19): C1QC, CEACAM1, CEP85L, HSPA6, PWP2, HECW2, IMP3, SLC35A4, PANX1, E2F8, NDUFAB1, TNIP3, TAOK3, TEC, LGALS7, CIDEB, TXNIP, MLLT1, TRIM16

Column: jvms-86-1265-s001.pdf-69-MARS2
Genes (17): PGM3, MARK2, SV2C, LFNG, EFNA3, DYDC2, IFITM3, RPA3, UROC1, POLA2, S100A1, GBX1, POLE, CFH, ADCY7, TREX1, VTN

Column: jvms-86-1265-s001.pdf-70---
Genes (20): POGZ, CCDC77, RALGDS, RIPK1, ENTPD1, ELF3, PIP5K1A, RNF41, ERN1, KAZN, NRG1, RRH, CUL7, INTS5, SH3BP5, CCNE1, SPAG8, SENP1, TMEM102, ZNF140

Column: jvms-86-1265-s001.pdf-71-MKX
Genes (19): BORCS6, CEP350, MAP3K9, NR4A1, SLC51B, YPEL4, OAS1, ENO4, DIP2B, MAB21L3, RBM14, ANKRD1, LRRC2, ARHGEF3, SGMS2, INO80D, DICER1, FASTKD5, IL19

Column: jvms-86-1265-s001.pdf-72-SLC25A4
Genes (18): MFAP3, LMO4, MNX1, SARM1, HOXB7, TACSTD2, HDC, DDIT4, IL17D, BARD1, TYSND1, HOXD10, MDM2, GMPR, SLC27A2, MED13L, RSAD2, ZNF182

Column: jvms-86-1265-s001.pdf-73-PRICKLE3
Genes (19): SLC25A22, CCL2, FLT1, LTBP2, GRAMD2B, CCNG2, MDC1, RIMS4, TICAM2, WDPCP, TNFAIP3, CYB5B, CDH16, TRIM50, UIMC1, PARP12, PIN4, NR1D1, EPC1

Column: jvms-86-1265-s001.pdf-74---
Genes (17): SLC10A7, PDE4B, TMEM53, TMEM69, SNRNP35, SWSAP1, SNAI1, FRMD4B, GPCPD1, DEF6, CD302, LBP, PROS1, SCD, CSF1, PRKCE, EIF2AK3

Column: jvms-86-1265-s001.pdf-75-Unnamed_0
Genes (20): CNOT3, HDAC4, RLIM, RAB30, PNMA1, WNT10B, HIC2, LAMP3, GABBR1, TRAF1, TOMM6, RHBDF2, RGS2, POFUT3, FADS3, FICD, PHACTR4, TMEM60, BTG1, MED22

Column: jvms-86-1265-s001.pdf-76-JADE1
Genes (19): NFXL1, ARID3B, SELENBP1, HOXB4, SARS1, KDM6B, ZFPM1, CLDN8, CEBPZOS, TSPYL1, OTUD7B, DNAJB13, TTC19, KBTBD4, LRRC9, TCF19, DYRK4, RNF139, MYBL2

Column: jvms-86-1265-s001.pdf-77---
Genes (20): SLC25A25, OTX1, TP53, SPA17, ENPP2, ETFRF1, DCP1B, C3, GNG14, ERCC6, BST1, FRMD1, TNS4, EARS2, SEC22A, NAT8, RBPJ, TFAP4, AMN, TOR1AIP2

Column: jvms-86-1265-s001.pdf-78-UNC5CL
Genes (19): GEMIN7, CDC45, ATP6V0E1, ZNHIT2, DUSP19, MYORG, ARID3A, DDO, RAPH1, GPAT3, NR2F2, SLC13A2, ABCA3, EME1, NDUFAF4, JUNB, KBTBD8, BRD4, SLC22A2

Column: jvms-86-1265-s001.pdf-79-SRRD
Genes (17): LGALS9, ALDH3A1, ENTPD3, KLHL13, POLD1, MORN5, CDRT4, BCDIN3D, EP300, B4GALNT1, LRP8, CCP110, NEURL3, CFAP70, BOLA1, HOXB6, HSD17B2

Column: jvms-86-1265-s001.pdf-80-Unnamed_0
Genes (18): PIM3, FOXD1, POLA1, ELOF1, NMNAT3, ADA2, ANKRD16, SYNGR1, TMEM168, TCF7L2, RTL6, SH3BP2, MARCHF8, AP5S1, CHI3L1, TAS1R3, ZSWIM4, CUL7

Column: jvms-86-1265-s001.pdf-81-SETD1B
Genes (17): HES7, LBX1, GDF15, MED18, ZNF672, PXMP4, MAP3K2, CYP1A1, FAM43A, BNC2, FAM161A, ASNS, FZD2, PRDX5, ZNF784, SLC7A5, SLC7A1

Column: jvms-86-1265-s001.pdf-82-Unnamed_0
Genes (23): USP37, KLHDC1, POU3F3, ROR1, XPO6, FEZF1, ERFL, SH3BP1, PHLDA1, TNFAIP8, TAF9, KCNAB2, FAM171B, NREP, FCHSD2, TTLL3, CCL5, ZNF768, PPP2R3B, CREBBP, FOSB, COL4A3, SLC25A19

Column: jvms-86-1265-s001.pdf-83---
Genes (16): MOCS3, MTERF1, PDE4C, F2RL1, GPAT4, PEX6, IER3, NEK5, NCK1, TM7SF2, SAP30L, PTGES, ELOVL6, DUSP2, WWC2, ZBTB33

Column: jvms-86-1265-s001.pdf-84-Unnamed_0
Genes (18): BPTF, BNIP3, CDC6, TP53INP1, LAGE3, TCEAL4, TIGD5, PLA1A, SGSM1, GGA1, TTC24, CCDC126, CA11, FRK, POR, CCNE1, PRR14, RIGI

Column: jvms-86-1265-s001.pdf-85---
Genes (19): LRRC10B, FGL2, PRRT1B, TMEM70, DOP1B, NATD1, CALML4, ZNF22, RHOF, COLEC11, LYSMD1, TRIB1, ZBED5, USPL1, HAP1, GRB10, TRABD2A, MAFG, IL12A

Column: jvms-86-1265-s001.pdf-86-Unnamed_0
Genes (16): PTGS2, SIMC1, ASTE1, SLC25A53, STOML1, PVR, RBM15, PTRH2, ANAPC15, ADAT3, GJB1, PLA2G4A, NR1H3, PTCH1, SH2B3, SGK1

Column: jvms-86-1265-s001.pdf-87-CHCHD2
Genes (21): FA2H, PRRC1, MYC, TMC7, SMIM26, IRF1, FTCD, DDIT3, ISCU, GSN, MRM2, SLC7A7, NIPAL2, NEIL3, SLC7A4, KCNK17, SLC23A2, ZBTB38, TNFSF14, PRIMPOL, ADGRG7

Column: jvms-86-1265-s001.pdf-88-EXOSC6
Genes (18): ACER2, TTL, LDHA, FAM107A, TGFBI, RUNX2, WDFY2, COX19, APOC3, SLC6A6, CIPC, CMIP, ATP6V1B1, F3, GALNT11, WNT6, TRIAP1, GTF2IRD1

Column: jvms-86-1265-s001.pdf-89-SOCS1
Genes (19): OSBPL5, PDE1A, FXYD2, AGAP2, CNIH3, SUPT5H, ARG1, SLC15A2, ARGLU1, TPGS1, CDK6, PDGFB, SFMBT1, PIM1, WNT7A, EPM2AIP1, CXCL8, SLC37A1, STIL

Column: jvms-86-1265-s001.pdf-90-AXL
Genes (17): CHL1, ARAP2, TMEM186, KMT2C, PTPRU, MGAT2, SIRT3, PAK6, CHN2, DTL, TBX20, GPR63, ARHGEF39, TAF5L, PEX2, SCAF4, NBEAL1

Column: jvms-86-1265-s001.pdf-91-Unnamed_0
Genes (15): CAPSL, SAA2, EGLN2, HMGN4, ADRA1D, FRS3, SLC11A2, ELL, ANGPTL2, SERTAD2, NLRP1, NUDT18, ARTN, ZSWIM6, SMOX

Column: jvms-86-1265-s001.pdf-92-Unnamed_0
Genes (17): ITPKC, ITPRIP, QPCT, ZNF48, LRRC73, DUSP6, NDUFS8, DDX28, IRS2, ODC1, DEGS1, CDKN1A, LIPM, FAHD1, SLC25A51, LYSET, LSM10

Column: jvms-86-1265-s001.pdf-93---
Genes (18): SYTL2, MAL, ZNF646, PTGR3, MSRA, KRT10, SPIN1, SERPING1, SLC3A2, SLC25A41, APLN, RNF19B, TIGD1, CEP152, TIFA, HIGD1A, FBXL8, AQP8

Column: jvms-86-1265-s001.pdf-94-ENPP1
Genes (16): CERS4, GATM, HMGCL, MBD4, YAE1, DUSP4, FAAP20, PDZK1IP1, FAM111B, DCLRE1B, ACHE, PLIN5, TAGLN, CTU1, AHSG, PER1

Column: jvms-86-1265-s001.pdf-95-C1S
Genes (18): SEC61A2, TUBA4A, GAN, SOWAHA, RNF26, PEAK1, SYNC, CBS, ULBP1, UBN2, GNAQ, SOCS3, SAXO6, TMEM218, ELK3, FCSK, KIF5A, MUC12

Column: jvms-86-1265-s001.pdf-96-TPBG
Genes (16): DRC7, NHLRC2, ZNF322, CCDC170, ACP4, CHIC2, HAL, SNRK, RNF39, SLC35F1, WDR46, RCOR1, VMA21, CCL20, FMOD, PPARG

Column: jvms-86-1265-s001.pdf-97-BHLHE41
Genes (22): CRIP3, CCDC160, MED7, SYT8, FAM110A, MIEF1, SSR1, IL1A, TRPM6, PPARA, FOXS1, SERPINE1, UBE2L6, TLX3, NOD2, PLK3, ABAT, PDILT, SPIC, LYSMD4, CCR7, SLC24A5

Column: jvms-86-1265-s001.pdf-98-SHB
Genes (21): NXF1, SEMA6C, SPSB2, LCN2, MMP7, ZMIZ1, SLC12A4, SLC39A8, FAM111A, SCML2, SLC28A2, MTSS2, MTBP, MLLT6, ACYP2, EGR1, TCIRG1, AGXT, IL11, PLEKHF2, AKAP14

Column: jvms-86-1265-s001.pdf-99-Unnamed_0
Genes (18): NDFIP1, ALPL, ANKS4B, BORCS7, RASGEF1A, FKBPL, GCNT2, UGCG, DNAI4, ASB9, RAD9A, TSPAN1, CDK5R1, CSTF2T, FN3K, PGM1, GPR143, CHAC1

Column: jvms-86-1265-s001.pdf-100-NR1D2
Genes (18): GBP1, SAMD13, MON1A, ZNF652, WFS1, CP, TOP3A, HSH2D, CPM, MIMS2, CTDSP2, SLC17A2, KIF12, NAA10, EMILIN2, RSPH14, MT-ND3, ZBP1

Column: jvms-86-1265-s001.pdf-101-CRYGS
Genes (20): CPB2, NAV2, NDUFB7, KCTD13, PELO, ADM, KLHL14, ALDH2, SENP8, TRPM4, HOXD9, LENG1, OBSCN, MATCAP2, LLPH, KAT6A, BLOC1S4, TOE1, PPP1R14A, LDHD

Column: jvms-86-1265-s001.pdf-102-SLC1A2
Genes (18): CFH, LYSMD3, RAB17, ZFP36, HLF, RNF214, NEDD9, TIMM8A, RIN1, SNX16, ADAM28, GABPB2, SH3BP4, PHYHIPL, APOBEC1, PRKG2, SCO2, TBC1D9

Column: jvms-86-1265-s001.pdf-103-KRT23
Genes (17): GTF2H5, RUBCNL, PM20D1, PALS2, TAMALIN, MTARC2, ATF3, IGFBP2, DYNC2I2, CUL7, PTGFR, ZBTB12, PCTP, WDR31, CHAF1A, ZC3H12D, PPP1R13L

Column: jvms-86-1265-s001.pdf-104-TARDBP
Genes (16): CCDC85B, TSPO, EHF, SLC12A1, FOXJ3, CLP1, KLF6, RASGEF1B, DHX58, PCDH9, NR4A2, SOX17, TRIB3, PLAC1, ASAH1, SLC17A3

Column: jvms-86-1265-s001.pdf-105---
Genes (14): AKAP3, ELAVL2, SERPINE2, HMGA1, FAM13C, SH3YL1, HES6, MYL3, GHSR, LAMP3, TMEM39A, NOP14, NDUFA1, CHAC2

Column: jvms-86-1265-s001.pdf-106-SRPRA
Genes (20): SYNE3, GATAD2B, RDH14, HABP2, SLC1A4, GPX3, RGS4, SLC34A1, TCEANC, CSK, NOS2, IRAK2, BRPF3, CNNM4, CLTRN, BBOX1, NEK8, PLEC, MAFF, PELI1

Column: jvms-86-1265-s001.pdf-107-PRDX4
Genes (17): RMI2, TCEAL8, SLC16A12, TF, HSBP1L1, NFKBIA, AKR1C2, HNRNPF, ENPP5, EEIG1, CRYBG3, B3GALT6, ISCA2, MMP25, MYBL1, DNMT3B, ATF7IP

Column: jvms-86-1265-s001.pdf-158-Gene
Genes (14): IFNAR2, TNFSF15, CXCL11, CXCL10, CXCL8, TNFSF14, IL1R2, CCL4, CCL20, CCL2, TNFSF18, IL19, IL1A, IL18

Column: jvms-86-1265-s001.pdf-158-Protein
Genes (13): CXCL11, IFNAR2, TNFSF14, IL1A, CCL4L2, IL19, CXCL8, IL18, TNFSF15, CXCL10, IL1R2, CCL20, TNFSF18

Column: jvms-86-1265-s001.pdf-159-Unnamed_1
Genes (7): MX1, VNN2, STEAP4, ERAP2, HCAR2, SCGN, CP

Column: jvms-86-1265-s001.pdf-161-Unnamed_0
Genes (5): C1S, NCK1, PLIN5, UBD, IFITM3

Column: jvms-86-1265-s001.pdf-163-CBR1
Genes (5): CEP55, IFI6, B3GNT2, F8, PLTP

Column: jvms-86-1265-s001.pdf-168-MX2
Genes (5): UGP2, AKAP12, RHBG, S100A9, SCIN

Column: jvms-86-1265-s001.pdf-169-MMP7
Genes (9): ALPK1, GLRX, GBP1, LBP, S100A12, HPSE, HVCN1, DHX58, ZBP1

Column: jvms-86-1265-s001.pdf-171-DHRS7
Genes (6): LAMP3, CERS4, FXYD3, UBE2L6, CHI3L1, NEURL3

Column: jvms-86-1265-s001.pdf-172-Unnamed_0
Genes (7): FOXS1, RTP4, PRB3, NDFIP1, IL22RA1, HOPX, CFB

Column: jvms-86-1265-s001.pdf-174-C1R
Genes (5): CEBPD, CORO6, PRDX5, PARP14, MISP
